Paper: PMC10906509
Gene lists read by software from the paper's tables and supplementary files (Rummagene). Names were converted to human gene symbols, whatever the organism studied; row order is not kept.

Column: mmc1.pdf-6-Transcript
Genes (7): CXCL1 IL6 CD44 CTHRC1 CXCL2 HAS2 MMP3
